Paper: PMC12790592
Gene lists read by software from the paper's tables and supplementary files (Rummagene). Names were converted to human gene symbols, whatever the organism studied; row order is not kept.

Column: mmc1.docx-9-Unnamed_0
Genes (64): ATM, BCL9L, ELF3, PIK3R1, APC, ATR, PMS2, ERBB3, TP53, ZFP36L2, RNF43, CREBBP, BMPR2, SMAD3, SMAD4, EP300, PTEN, ARID1A, RAF1, NRAS, CTNNB1, FGFR3, HRAS, PCBP1, RBM10, BRAF, PIK3CA, IDH1, CDKN2A, MSH3, MSH2, AXIN2, B2M, NF1, MYC, MET, IGF2, POLE, MAP2K4, SMARCA4, GNAS, CD58, ACVR1B, TGIF1, MBD6, FLT3, PPP2R1A, MSH6, TCF7L2, CDC27, MLH1, SMAD2, WBP1, AMER1, IRS2, CASP8, ACVR2A, SOX9, CDK8, ERBB2, FBXW7, HDLBP, BUB1B, KRAS
